Paper: PMC7668098 (part 5 of 10)
Gene lists read by software from the paper's tables and supplementary files (Rummagene). Names were converted to human gene symbols, whatever the organism studied; row order is not kept.

Column: pnas.2011884117.sd10.xlsx-Hu_vs__Ch_DiffExpr__FC2_FDR05-Hu_DE_GABA
Genes (912): AHNAK2 CENATAC TMEM116 LIPT1 TRIM73 TP53RK CTBS SLC12A8 ZNF605 ABCD4 HAGHL CFAP92 XIAP NAGPA COMMD5 CMC2 SIVA1 CCDC24 CCDC78 GRAMD2B IFNGR1 CD24 LRIT3 BOLA2B SCNN1D SLC35G2 FAM221A ENPP3 SULT1A1 SCN7A ADAM8 PTGS1 SLFN13 TTC31 FAM177A1 C2orf76 MMP17 PPIL3 LACTB2 POC5 RNF227 FLRT2 LMBR1L QTGAL AGPAT4 METTL8 RSPO3 ZNF774 TNFAIP2 NAGK NMU TATDN3 TSPAN17 PCCB TAF7L TNFRSF19 RFC5 METTL4 RPP40 C15orf61 TIMELESS SPATA7 KIZ ZNF586 SSH3 TMEM179 DDX43 PEX11A PCSK7 KMT5A ZC4H2 TPM2 TRDMT1 CMTM8 ZBBX SNRPB BTN3A3 MOGS EMB ENDOV MYL5 YDJC NKAPL CERS5 SRSF10 KCNIP2 TBCK CRABP2 LRRC17 AP3S2 TPP1 SETD6 TMEM91 CDCA7L DKK2 ZFAND4 FBXO44 KCNK12 KBTBD12 SPSB2 CCDC82 TXNDC12 UPP2 SCARF1 CCDC62 TEK ADAM12 SLC26A8 NRBP2 ELP2 ZNF768 PI4K2B MSH4 DNALI1 MGMT PCDH11X THY1 CHRD ERCC5 MISO1 BRD1 HYDIN HEATR4 ODF2L SAP30 PRKCQ CDKAL1 AGBL1 PJVK ZNF879 ZNF197 PLPP5 CHTF18 MED20 ARF3 SNAP23 PLEKHA5 FGD3 OCIAD2 TM7SF2 CDH9 GNA14 KPNA2 LRRC28 UNC13B ZNF547 ZNF607 ATP5MC2 CCDC159 ARHGAP15 ZNF726 PTPN18 PDCD7 GSDME OCLN ZNF14 RMP64 DNAH2 PLG CENPW TBX15 UVSSA AHI1 DTWD2 IL13RA2 SRGAP2 TCF7 METTL17 TMEM150A NEDD4 MED28 NAALAD2 PRADC1 KLHL41 IQCN UNC119 GYPA TMEM138 EDNRA TMEM242 ZNF846 SLIRP KIF23 NKAPD1 FUCA2 IBA57 PCDHA4 ADPGK SLC22A14 FAM193B GSTM3 F2RL2 ALDH1L2 FN3K AMPD3 KCNJ5 SUOX GCKR GREM1 SLC12A1 MICAL1 VMA12 ADRA1B SPRY1 ITGA10 SLC25A24 NME9 ZNF629 LPAR3 PCDHB12 RAD52 CYP2R1 ELAC2 FAN1 ERI2 LRP2BP MTMR11 FAM110C VCAN SLC22A13 ZNF395 TMEM106C EFCAB3 GLA SYS1 SLC30A6 CXorf38 ZNF221 SPTSSB TIGD7 CLMP C12orf60 EPHX2 CDCA7 PDLIM5 ASPDH CDC42SE1 PLA2G4A CKMT1B TMEM39A PLB1 LPAR2 BRME1 RBM47 DPH6 TRIM56 CCDC28B MTX1 PPFIBP2 WNT2 NIT1 BDH1 STK31 ARL17A YES1 SMIM29 AQP7 PHF7 ZNF319 TAC3 PROS1 HENMT1 PENK PCDH17 PRCD HBEGF PDE8A FZD3 RHOXF1 IFT38 AKR1C1 THAP6 PNP KIF24 STAT2 LYN INPP5J ACCS CRISPLD1 TMEM120B ACADVL PSMB4 RAB34 PCDH7 UGGT2 MAP1LC3B2 CYTH2 GSDMB PLEKHG2 ACACB MRI1 RRH SF3A2 EFHC1 MAP3K7CL CLBA1 DALRD3 JPT2 VIP COA6 RNASEH2C SLC27A3 TPPP3 SAT2 TNXB AP1S3 CDK18 UFL1 ZNF593 TUBE1 B4GALNT4 HDAC6 IGSF10 RDH13 TTC9B LRRC39 PLK3 GSTM5 CSGALNACT1 REX1BD TPD52L2 CPED1 AS3MT RUMY1 AGBL3 CYP26A1 FAM20A SPAG4 ZNF582 ZNF655 COL6A3 TRPC6 STARD4 TPH2 SGSH AKR1E2 ARSG DELE1 FGF17 UAP1L1 CHST12 RWDD3 HYI MRPL23 PIP5KL1 FLNA GBP6 ADAMTS20 GK5 ZFP69B HLA-DOA MRAP2 TDRD9 C12orf57 PFDN5 NUDT22 JRK NAA40 SHISA7 GOLGA8Q LRRC36 EGF COL6A1 MOK CZIB IQGAP2 MMRN2 ITK CCDC170 SIGMAR1 FERMT3 EPHB1 CSTF2 RENBP SLX4IP RNF139 FAM156A TTN MAN2B2 EIF2B5 STING1 ERICH1 MYOG TPMT CREG1 ENTR1 DNAJC10 GLYCTK ITGA1 URB1 ACKR3 ENGASE GCC1 BAK1 CELF1 POLR1G TRPA1 PIWIL4 NABP1 NLRP3 C5orf34 DCXR ABCD1 RIMBP3C SLC13A3 LMOD3 SST GMIP ZNF235 MELTF YIF1B ZNF780A VSTM5 ZFAND2B ACAD10 KLHL35 SLC5A8 ARHGAP36 KCNMB2 GPAT2 PHF11 CFAP74 EXO5 C3orf38 RPL26L1 ZFP37 CYP4X1 CD200R1 EPB41L4A ZNF493 STYXL1 PRDX5 ZGRF1 DCAF4 CSAD ERP27 SPESP1 ADAMTSL4 ISCU PIGO ZNRD2 KDM5D FLT3 DUT THSD1 BET1L ZNF77 ARID3B FAR2 NEK10 SSR3 POMK SCRN2 IFI44 DUSP18 NAA10 MIEF2 PRR5 NAT14 TTC23L APEX1 PCGF3 AKR1C2 RELN ZNF559 PYROXD1 INSYN2B GNG5 RPL22 C9orf72 TSPAN11 B3GALNT1 MORN3 FAM151B BEST4 ZFP36L1 MAP1LC3A GRIK1 TRAF4 HTR5A DBNDD2 TBC1D12 LAPTM5 USP40 NFYB LSS CCDC125 H3C14 CIMIP5 RNF123 RHPN1 TRIM69 NEK3 PDXDC1 CTSC MSTO1 LUC7L2 GBP2 PRMT2IP CEP43 EHBP1L1 SLC60A2 FAM229A NR1H3 MPV17L2 CLUL1 ESR2 MREG MORN1 XYLB CCNB3 MTHFSD DIRAS3 ACSM3 BAHCC1 TMEM175 RAB5IF CDH3 TEKT3 ANKRD55 SNRNP25 PSMG4 PAK6 GPR61 ARL10 SLC10A7 MZF1 GNRHR RHCG RMDN2 NDUFAF3 PAQR7 DVL2 LY6G5C SUV39H2 CAPN2 CPNE8 SMIM17 PAMR1 ADGRF3 DPH7 RIN2 POLE SLC39A8 NECAP2 FJX1 LIAT1 EOGT TIMM29 ASNS HLX ATG10 TLR6 NOXA1 SHISA5 AMDHD2 ZNF518B BTN2A2 GNB3 LEKR1 HRH2 GGT1 LRRC75B TLR1 TLR10 EPSTI1 HEMK1 CPAP MST1 ZBED11 USE1 MRPS18C TNS2 MXRA8 NANOG TC2N CAT CFLAR NDN ZIC1 SLFN11 GPR19 FAAH2 SLC35C1 RIC3 COCH SHC1 LRRC3B SGCZ MSS51 CSTF3 GARIN1A TMEM232 FANCG LVRN DNAI4 VSIG1 WFDC2 CUBN POLR2J DEPDC1B DSN1 STAG3 ZNF83 ALDH1A3 CSPG4 FANCM DCN PLD2 PHYKPL RHOT2 RPL41 ALS2CL SLC35F4 LRRIQ3 DRC2 JTB POLR3G CCDC171 UPP1 WDR55 DTD1 KLHL1 SPA17 GEM CDH1 WHR1 CPNE1 RABL2B TAF1C TREML2 THBS4 MNMIP1 CFAP90 METTL26 TOGARAM2 ZNF202 ARL16 RBM48 PDZD7 ADAM20 ZSCAN16 GAS2L2 MAP3K6 KLHL42 ZNF530 B3GALT4 IRGQ ITPRID2 STRIP1 RHBDL1 DYNLT5 PPT2 TRNAU1AP HES4 FBLN1 NARF ATP5MC3 ZNF667 LAMA4 ZNF124 C5AR1 LRAT TWF2 PCARE PHC1 SPATA6L CDON PTCD3 ANKRD7 RNF5 EPB41L5 SYNPO2 ERV3-1 ABCA5 PKP2 SLC4A5 PRC1 ANAPC10 VAX1 HSD17B7 MAFK NSUN6 NGDN NT5C1A ACOT11 PDP2 CMYA5 SNAI2 BAIAP3 FFAR4 TYW2 ATP6V1G1 DNAH12 KIAA0040 SPIN2A FNTB LSM5 YJU2B MVD TACC3 AHR ZNF181 MRPL55 CEMIP CYP20A1 RPL9 MLST8 ARHGEF28 SPATA17 ADGRF5 RSKR ASTE1 ZNF787 CENPT SLC50A1 EIF4E3 DGLUCY IMP4 GCA CLDN4 SLFN5 HDDC2 SRSF7 SLC22A17 ZNF596 RPA2 SDR16C5 PIGV ARL4A SCPEP1 CYFIP1 GLB1L SLC35F3 KIF6 CRYBG1 ZNF276 C1D CLN6 NPM2 CC2D1A PCDHGB5 ZFP62 SYCE1 FAM124B DDA1 MTERF4 TBX3 FAH DSC3 GTPBP3 DTD2 ZNF195 PHOSPHO2 DUS3L PTGER3 CAPS SHC4 ETV4 ACD CYP2C8 SGK2 RBBP8 MTHFD2L CCDC7 THBS3 SLC17A8 RNF43 CHMP3 PUS7L HERC6 ZNF132 RIOX1 MLXIPL MED21 SDR39U1 TRMT9B GUCA1B NDUFS5 SRSF8 GCH1 AP4M1 NMRK1 CXCL14 ZMAT4 PGPEP1 SSBP4 HMBS KLHL17 ALDH1A2 CA13 CBLN4 CMC1 HCN4 ODAD3 CCDC88B PKHD1L1 C17orf107 JAK3 STARD3 C1QTNF2 CYB5D1 SLC25A16 DPAGT1 SLC16A4 VHL SLC2A11 PLCB3 NFKBID AASDH RPS29 PPM1M COX19 PTPN4 KNTC1 GPX7 CNBD2 RILP SH3BP2 WWC3 SERPING1 GATAD1 IL16 ACADL ETFDH HLA-DMA FTCDNL1 E2F4 RRP7A PTGES3L ASB1 C2orf66 SHC2 RTEL1 TRIM16 ZNF273 ZWILCH CCNA1 ATF7IP2 ACAD11 PLEKHM1 CORT ADAMTS15 TMEM169 SULT1A2 NIT2 DNAH6 ZNF836 STRADA LPXN SMPDL3A TUBA1C FGF7 RSPH1 PIGL TH ATP5PF EFHB IFIH1 WDR6 SLC35E2B SIDT1 DLL4 ULK3 LYSMD4 DXO ATG4B C1S GHDC DPM2 SLC7A4 GLB1L3 CD276 CA2 TMPRSS3 COL11A2 METRN PCDHA6 CKAP4 IFT27 CRYBG3 COQ5 RABIF POLR3F PNKP B3GNT4 INKA1 PLPBP PGBD1 KYAT3 IGFLR1 RNF181 TMEM205 CFAP46 CIRBP PROM1 MRPS25 B3GNT5 FSTL3 COX7A2L RIN3 FREM2 ADAMTSL1 SUSD1 MIX23 LTO1 ANKRD49 PISD QPCTL PPIC RIOX2 TAF1B

Column: pnas.2011884117.sd10.xlsx-Hu_vs__Ch_DiffExpr__FC2_FDR05-Ch_DE_GABA
Genes (768): IL4R VPS26A PREX1 CST3 C10orf90 ZNF30 SLC6A13 ZCCHC24 CASP1 TAF13 RASSF2 YWHAZ RAB18 NT5E IWS1 RSL24D1 RCVRN CDH22 NUFIP1 ITGA4 ANP32E ZC3H6 ADSS1 NACA2 FLT1 RAB32 DCTN6 SWAP70 ASAH2B PLIN1 CCDC81 ZNF703 KBTBD11 SHROOM4 SRP14 CPSF2 PTN NUDT17 CECR2 KLHL4 VCPIP1 IRS2 AFMID TTC9 NDUFB2 PLA2G4D DGUOK TPBG DENND3 MAP3K20 BRD9 PDHA1 PTMS LRIG1 MAG PLEKHH2 ELOVL2 QPCT CLSPN NPHS1 TP53I11 RPUSD3 PHGDH CYCS GPC4 SOX2 TSHZ2 CHRDL2 CHRNB1 OAS3 ZSCAN1 ECE1 KCNA4 SNN BDH2 IL12RB2 OAZ2 AMDHD1 TANK NOMO3 CREG2 NET1 MCHR2 ENOSF1 CCNDBP1 ARL1 SPON1 IGFL1 ARSL ST8SIA3 DUSP16 FAM170A ZNF365 CACUL1 GNG2 ANKDD1B SPARC KRT17 CLTRN SNAP25 VAPB IGDCC4 DCTPP1 ZWINT GLP2R EIF1AX ZCCHC12 ZNF624 PHYHIPL PUDP ORC6 PCMT1 RPL39L TUNAR ZCCHC3 SYT17 TKFC AK5 PYGL CTSH SRL CLIP3 DPH5 COL5A1 MERTK FRA10AC1 ATXN7L3B DYRK4 PPP1R11 NDUFB5 ATP6V1C2 PGRMC2 PIK3R3 LAYN GLRA3 LSM3 TUBA1A KLRD1 CFDP1 TNS3 MYOM2 LRRK1 HYCC1 PROP1 MYCBPAP YARS1 TTLL6 C18orf54 CCNA2 GMPR MT-CO1 PTK7 CD300A POTEE EIF4B SPATA45 NAP1L3 SNX8 SASS6 DCDC1 SDAD1 PPP1CC DTX3L ASB5 FCGBP PURA SERPINB1 KANK1 BMERB1 CDH26 KIF15 PAFAH1B2 ZNF185 RAB6B PATL1 LAMB3 MARCO EIF4A3 ACRBP ERICH2 LAPTM4A SATB2 CPLX1 CENPF MRPS27 AXDND1 PPP1R1A TBL1X CLEC2D VPS25 NACC2 MAPK8IP2 SYT2 MYO3A CDKN1B NCAPD2 SLU7 PLEKHM3 PARP4 ZNF350 SCART1 PAG1 RGS22 PODN PPP3CA NECAB1 CABCOCO1 PAPPA2 FAP ARTN NEUROD2 CAPZA2 UBE2L3 B4GALT5 DBP EFEMP1 LDHB SMAD9 TGM3 KLHL13 INF2 NUCKS1 RTL8C MIMS2 NDUFS4 DNAI3 MMEL1 FANCA CTSO EYS KIF7 ACOT6 SPMIP4 ZFHX3 USP27X RASL11B H1-0 FERMT1 SIRPG KHK COG3 PLCB1 WDR82 SENP3 FSTL1 GDPD1 USP49 CPQ MEIG1 CCDC80 RHOB AKAP5 RIBC2 GAS7 HIP1 NR5A1 GSTO1 PPP1R7 CAB39L ARHGAP19 PFKP CDC6 CCDC150 FBLL1 BCL2L11 TRMT10B BAZ1A CENPN LDHA RFXAP ROR1 MVK UPK3B RPL35A BAALC KARS1 PKNOX1 HS3ST1 RHBDL3 LCP1 ABCF1 SCRN1 CCDC110 NUAK2 BPIFC ASB2 GMFB DIRAS2 VEPH1 FAM209A GPR63 PCNX4 RPA1 NDUFB9 PRPS2 RAB1A OGFRL1 SMIM20 PKIA C2orf80 SLC6A20 DRD1 HES1 MEGF10 ONECUT1 PLEKHG1 DNAJC15 PDE6B ACP7 BRF1 TRMO PRDM8 TMX4 ASPA CHMP4B YBX3 MORC2 CPM FKBP5 PGM5 DCT SMPD2 SYDE2 HPN CLIP1 RNF168 LRRIQ1 GLDN ZSWIM9 VDAC1 SKAP2 CEP20 DNAH17 IFNE HEPH GSPT1 CA10 SRR VMA21 MAPK4 UST CEBPG COA3 SIRPB1 RSPO2 NUDT4 FN3KRP MAOB PRUNE2 SLITRK5 ZNF16 LOXL2 LRFN5 ECHDC2 MPC2 SAE1 SOWAHA CAMK1G LRIG2 NAALADL1 HNRNPUL2 IER5 PNLDC1 BTBD1 RAI14 GOLPH3L CXXC5 SPAG7 KCNN3 FTO ADPRHL1 TESC CRIM1 DZIP1L NDUFA1 SLFNL1 ANO3 ST6GALNAC3 KLC2 MT-CYB SCOC IL34 RBM4B HS3ST4 TDRD12 PHF6 IGFBP5 MORF4L1 RNF38 LMO4 G0S2 SMTNL2 CISD1 ZNF423 CDH24 ENPP5 PBLD ACOD1 CCDC6 CEBPB H2BC12 PPP1R3G NEFM SLC17A6 HYOU1 PTPRH ZFP3 HSPB8 ATP23 NCBP2 TGFBI DHDH SYNDIG1 FBXW12 PAIP1 ARHGAP32 TTC32 MLF1 PTHLH ECT2L SCUBE1 PLXNB3 DNAJA1 GFRA1 PPM1H MDH2 RNF135 COA8 MKRN2OS SERPINF1 UBE2QL1 AK7 H2BC5 MEGF6 SMIM13 EIF4G2 NUDT21 TRIM54 IFIT1 S100A1 PMP2 LZTS1 MMP21 BASP1 MRTO4 PLAC8L1 BCAP31 OPALIN PIP4K2A CALM2 FOXO1 OR2M4 BRD2 RPL37 SPAG17 TSPAN4 COL11A1 CREB3L3 DLC1 RPS4Y2 PLEKHA2 C1GALT1C1L PLCG2 TESPA1 EDIL3 DRC1 SPRY3 STC2 OAS1 PNPLA3 MAF1 TEF GOLGA7B PTEN DZIP1 HMCES COPS7A TRIM52 OTULINL ADCY10 RCAN2 RHOQ NUDT11 SMIM10L2A LYSMD2 LAMA3 HS6ST3 KCNG3 RCAN1 NOD1 GLT1D1 TBR1 HTR1B WDR3 TAMALIN NOVA2 CFAP221 LARP1 ZCWPW1 NDUFS6 GSK3A CCSAP SERPINF2 ABCC6 TRIM58 CLCN1 HSF2BP RXFP1 ZNF107 TMEM250 PDE9A UBE2I GANC MPL ZNF566 CCDC32 IK GALR1 MAS1 EEF1AKMT1 HLA-E MN1 IFT57 ZNF114 NAT10 TSN SOD1 GPSM2 PLK4 SLC38A11 ADAMTS3 OXCT1 POU3F3 RTL9 HTATIP2 MME ARRDC2 KLF5 SMAD3 NOG NREP PTGDR TSPYL4 XKR9 CEP19 FAS LRP4 KCNA1 GHITM SAMSN1 HS6ST2 NLRP14 DTX2 TONSL CILP SMOC1 ITPKA SRFBP1 RASD1 PPP1R13L CATSPER3 NPTX1 LIN7C ANXA5 PLCXD2 PDZD2 TAFA1 KIF20B PPL ZNF488 SHROOM1 EVI5 KLHL40 RAB3C BMP4 C1orf115 PLEKHG4B SH2B2 PPP2R2A ZNF704 BHLHE22 SERF2 FLNC HTR1A MLLT11 OPLAH LRP2 JCAD PPIL6 SOX4 SCN1B BTG2 SYCP2L MPO C21orf58 MYH7B CALN1 ID4 TEX13A ANTXR2 DNAH8 RWDD4 SERP2 TXN2 HSPB6 TCEAL8 SLC9A4 HEG1 RASSF3 CD96 JUN COL5A2 NELFA GET1 MT-ND1 UBE2Q2 NBR1 H4C9 C2CD4C SYN2 MVB12B CCT4 LCN2 EVPL SLC31A1 EMX1 PDZK1 CES5A SKIDA1 ABCA8 CRYZ AVL9 MB21D2 ZDHHC1 DRAXIN ATF2 MLIP ADAMTS7 RAB21 KCTD12 KLK6 ARLN SNX2 RSPH10B2 ARAP2 CCDC185 CPLANE2 DCHS2 LGR6 GSG1L ECRG4 CCL4L2 ELMO1 MYBPC1 MACC1 SOSTDC1 PTCHD1 ZBTB18 LCP2 BTF3L4 UBE2V2 DPF3 TMEM74B ITGAX WDR86 ARMH1 F2 IFI6 MTFR2 EIF3CL PLXND1 MAP1B DCLK3 C1orf216 NRG1 CASP6 MCUB MEIS2 COL18A1 MAP3K19 MMS22L CCDC190 MYL12B FYCO1 HOMER2 UHMK1 PNMA8A PLA2G4B SEM1 ST18 IGFBPL1 RNF34 ETFBKMT NR4A2 CHST2 AP1S2 RAB40A COL14A1 HIP1R HNRNPA0 NIBAN1 ZBTB7C DCAF4L1 MBNL2 DRC7 NRG4 ARMC10 FAM194C PRAG1 IL20RA PAICS MYO18B LRTM3 FAM181B SEZ6L YAF2 LAMB2 RHOU MAP4 DOCK5 LYRM4 SUPT4H1 PTPN3 TCEAL6 NUDT16 VAMP1 PARP15 DACH1 ZNF354C RNF32 PYCR1 CATSPERT FAM107A LAMA1 NDE1 CSRP2 PLCXD1 UNC5B ZCWPW2 PTMA CCDC181 CBLN2 PEA15 OCM2 RALGDS GOLGA8A AIFM3 PGM2L1 COMMD8 EIF2S3 NDUFAF5 TMCC1 EPHA5 CCNY THAP10 PINX1 PCBD2 PADI2 ARHGAP35 AASDHPPT C6orf141 C12orf75 MAP7D3 ENPP2 COL15A1 LRRC61 C2orf92 RAB10

Column: pnas.2011884117.sd10.xlsx-Hu_vs__Rh_DiffExpr__FC2_FDR05-Hu_DE_Glu
Genes (1620): PRKAA2 MPV17 C1QTNF3 FGF5 MORN1 OTULINL FZD6 STMN4 C5 NT5C RPL41 DCSTAMP FASTK ABCA4 SPATA17 IZUMO4 CXCL12 ABCC12 AHCY GOLGA8B UTP23 REXO2 IGSF1 IGFLR1 PDZRN3 ECHDC2 SMIM19 LAMA2 ZNF273 ZMAT4 RND1 SERPINF1 MEIS3 HMGB1 MYBBP1A SLC45A2 PENK PKDCC TGFBR3 NIBAN2 LYPD8 CCDC126 BRD3OS OTOGL MATCAP1 MCHR2 TSR3 MERTK B4GALNT1 JAK1 SMPD4 ZNF432 TRIOBP TMEM230 ZNF780B P2RX2 TCTA HAPLN3 APOL2 DCST2 CYBB TMIE CHST15 TRAF6 SPIN4 SARDH ALDH1A2 ZNF692 TTLL9 ELAVL3 LHFPL2 GDF11 FAM124A SMOC1 MTG1 TDRD1 ADAMTS19 NAT9 SUN3 TTF2 TUBE1 TRABD2A CCDC14 SP140L RANGRF WDR18 NEB COL18A1 ATP6V1E2 ACAA1 TNFRSF14 COL2A1 IMPG2 MON1B RCBTB1 MED31 ALDH9A1 CCR10 ROBO3 DTWD1 SP140 E2F1 SEMA3D CFH APC2 IRAG2 TRAF1 NDUFA10 BCL2L1 REX1BD CTBS PPARG PCDHA4 CYB5B PRKD1 HSPB8 FAM161A HMGCLL1 RASSF4 ZNF268 ADGRA2 CYP2E1 TRIM22 SMCO4 MTAP RAB17 ADGRG1 FICD HACD1 ZSWIM2 PPM1J SCRG1 DHX37 FAM50A SLC13A3 SYCE1 PACS2 ZMYM5 RAB8A ASTE1 UCP3 RABGGTA MTX3 ODF2L PYROXD2 BRD1 FRMD7 NKAPL IQCH USH2A AK9 ADAMTS7 CXorf38 ITGB8 NME4 CPOX SLC17A8 SOHLH1 CALN1 ZNF793 SPESP1 DTWD2 ASAH1 TBC1D7 PDP2 TBC1D12 ATP12A MICAL1 PAQR3 FBXO40 INCENP ALDH1L2 ANKRD7 CHTF18 PMM2 DIRAS3 CEP290 NMNAT3 LRRK1 HACE1 OST4 HSD11B1L LPXN ZNF285 SPATA20 PARP3 OTUD1 QTRT1 ZBED11 DEPDC1 TPMT TRPT1 RNF187 SH3KBP1 POPDC3 INVS DCK SMG1 ZNF83 GLDC NFYB SFRP2 TRAPPC5 MINAR1 SLC30A5 FBXO2 CABP1 EBPL SLC12A8 CD200R1 HDDC3 MRPL10 TIMELESS VTN ARMC3 AHRR NIPSNAP3B CEACAM19 ARHGEF26 PTGDR MNMIP1 NDUFA5 ARMCX2 TRIB3 EDNRA SPIDR WDR53 DDX19A ATXN7L3 DNAI4 PRKAA1 RGS12 ANKRD49 ACAD9 PAMR1 PHPT1 ZNF319 RPA2 ATP2A3 ANKRD45 SUSD1 COBLL1 SFTPD CYTH1 NAAA AHR KNTC1 CD226 PDE6B FADS6 SLC25A2 EPB41L5 HLA-C CBR4 ZNF768 TRIM25 LGI4 TBC1D13 HLA-DPB1 ARPP19 MYO3B HS3ST4 STEAP1 REEP6 TYW2 MRPS27 SYCP2L CFAP90 SCN11A SKOR1 SMIM10L2A MYO18B CALHM1 DSCC1 PET117 SLC22A4 PIN4 TMA7 GNRHR VSTM4 PTPN22 RNASEH2B UQCR10 LEPR TMEM138 UPP2 TF IRAK1BP1 SYCP2 MCTP2 ZNF195 AKR7A3 TAS2R31 FAM163A IL17RC ENTR1 SHC1 ADAT1 CLYBL PDCD7 KMO TTLL6 ZNF770 METRN ANKRD55 WIPI1 AFAP1L2 RILPL2 CCDC152 PLEKHM1 DNAH6 VSTM2A CNGB1 IGFBP3 HAPLN2 ZNF276 RGL4 DNAH14 CCDC175 YJEFN3 CCDC43 ZNF726 GLIPR1L2 PHLDA3 ZNF35 BAIAP3 DCAF4 MSX1 CRHR2 UBQLNL ARL4A ZNF333 ADHFE1 LOXL2 RPL28 PI15 SPCS3 TPBG OXTR MSH4 USP6NL FIGN ACD TRMT9B ESR2 SEMA5B DRC2 PRR13 NR2C2AP CILP WDR6 APOD CHI3L1 TTC7A UNG EFCAB6 ABCA10 ZBBX HERC6 SHISA8 C18orf21 RBBP8 ZIM2 NINL LTK SCARF1 LRRC2 ZNF322 PARK7 CA13 MEFV PFDN5 VIP HLA-DMA AK7 BAG3 NAA38 NEDD9 TSPAN19 CABYR ADGRF5 RPAIN RAD52 ITK PKP2 ARLN BID GTPBP6 CENPH PLS1 TRIM16 MRI1 SCNN1D SAT1 C2orf92 GRID2IP CFAP44 TPM4 RPS19BP1 CCDC68 PPM1M CD274 HOMER3 CDK20 TIMM10B TSPAN17 LDB3 EPB41L4A OPRM1 CCDC102B SPEF2 REC8 SHCBP1 NLRP14 CPS1 CROCC ASB8 MED22 BET1 CDR2 RPF2 SAXO4 ZC3H8 KCTD19 RIC3 UGGT2 UROC1 HPS3 PARPBP WHAMM CCNL2 MGMT KLRG1 HEATR4 ABHD5 CHRDL1 COX17 LIPA BCL2 TMED9 PIGBOS1 TSLIG1 COIL NXPH1 ACADM ATAD3B PTPN18 CCDC146 SDHD MIPOL1 MYO1B FOXRED2 CYB5R1 CPNE8 HSPA12B ENDOV RNF7 RFNG TBCK EFHC1 POC5 PERP MTBP DLL4 SFI1 POSTN PRKCD CREG2 BCL2L15 ST6GALNAC4 GIPC2 GLYCTK KPNA5 MIS12 UBXN10 CAP1 FAM110B GPX4 CCZ1B GLIS1 PNMA3 FAM110C MYH11 FBLN5 FBXO44 CC2D1A TMEM44 TADA2B ATP5PF NARF DNAH1 FJX1 ARPC1A CHGB CTSZ ERV3-1 DNAJC17 CRTAM PRDM16 BAHCC1 SPMIP5 COA6 POLR3H CKMT2 TH IL16 MROH6 NFYC GAA TWIST2 ADAMTS4 HUS1 ANXA7 PIGL TBX3 TMED2 FGF9 METTL14 RSPH3 BOC CFAP57 PRRT4 AMER3 GIPC1 PAH MTUS1 PFN2 DOCK8 CCDC170 AIF1L ASPDH RTEL1 MTERF4 TRIM36 SAMD3 LIMA1 SST COX11 AKAP13 SRRM3 AQP6 FBXL12 ZNF189 TMEM14C EHHADH ERI2 GJC1 TEX26 ZNF133 PHYKPL TBCCD1 OLR1 DZIP1L RNF148 ZNF66 HPSE FABP3 TRIM73 CTH STAT6 CCNB1IP1 CFAP46 TMEM242 BEST4 TSEN15 FAHD2A RPS15 MYH3 RNF144A ZNF641 HYKK HMGN4 RPL38 TMEM175 CSTPP1 SKP2 ZNF396 ZNF302 ZMAT2 INAFM2 COA7 GOLT1B SERPING1 STPG1 EYS IFTAP ZNF69 ZDHHC16 SPART ZCCHC4 MYC ATP5IF1 MRPS18C BTD COL5A3 ACAD10 NUP210 CCDC158 BUD31 CALCOCO1 GRB14 RFX8 WNT4 CRELD2 LTBP3 CYP3A43 SPTSSB AQP7 NHLRC3 CREG1 ZNF880 TIE1 MFGE8 NUP35 RCL1 PYDC2 CAPN13 LRRC20 NAGPA PTN FBXW5 MYLIP HDDC2 TNFSF13B PPP1R1C SPATA7 ATF7IP2 QRICH2 SORBS3 ZNF155 SLC16A9 TYK2 SLC27A2 RELN ZNF708 ADPRHL1 TSC22D3 ZNF280B ZSCAN5A RUMY1 AP4M1 SLIT2 TMEM200C DLEU7 LCMT2 GPC5 NDUFB4 CASTOR2 DLX5 ACAD11 ETS1 MYO6 KLC1 PSMG2 CYP24A1 SLC41A3 NIPSNAP3A CKAP2 SLFN11 KIF15 CNKSR3 FYRD1 SSBP1 LIMD2 ZNG1A CROT HYDIN TEDC2 CCDC125 IFT27 DDIT4L ARL16 C6orf163 COL5A2 TEC ZNF875 MSANTD4 BOLA2B JHY TMEM74B TMEM14A DNAH7 HSPB3 PSD4 TMEM9 GATD1 AKT3 XRRA1 ZNF415 PTCD3 ECEL1 FLI1 CYP4F12 SLC3A1 C19orf12 MAP3K20 MKNK1 NR2F6 LYPD6 CDHR2 MINAR2 INSM1 VARS2 KRABD1 CDKL2 DGAT1 C10orf90 RGN CDHR1 FBLN1 KIF12 MAP3K7CL TRMT11 OR2L8 FBN1 KLF13 LGR5 AMPD3 TOX3 TIMM23B MTR MRAP2 IFRD1 NCR3LG1 STS PALLD HCN2 LRRIQ1 SDR16C5 BTC NUTF2 ATP5MC2 ARF3 SLC22A9 KCNJ9 DTX3 ZNF154 BRME1 CBFB SLC25A39 REV3L PTH2R STYXL1 WNT3 C1orf198 ZNF433 RAB37 ABRACL PLD1 RECQL4 ANXA1 LRIG3 NADSYN1 HMGCS1 AIFM2 NCK1 POLR1D CNGB3 DACH2 SULT1A2 XKR9 CA5B SLC10A7 PYGL VAV1 CMC1 SMC1B PEG3 CAT NIT2 LPIN3 NTAQ1 UPP1 MRPS25 ENPP3 AVEN ZNF449 NRBP2 BSPRY RAD50 APEX1 NT5E GAS2 VWA3A THBS4 TUBA1C TUFM TOX2 KREMEN1 CLIC2 NPNT SCHIP1 MOBP ZNF283 CRYAB PIWIL4 CZIB GUSB TPD52L2 MAFK TMEM126B CSAD NMU SPDYE16 BCO2 OBSCN UPK3B PRMT7 ADAM12 TNFRSF11A H2BC5 RNF175 ORC3 ABCB8 XKR8 RNASEH2C FTCDNL1 RAD18 TIMM8A AGBL3 CFAP96 SLC35A3 KCNH8 CNKSR1 MTMR11 POMP UBAC2 BATF3 DYNLT5 KIN RNF138 OCLN EIF3CL PLAC8L1 PICK1 LIPH COMMD2 SLC16A4 PCDHB2 KNOP1 CBS AKR7A2 EAF2 PTPDC1 ABHD11 RAB27A CRAT PWWP3B MYCN ARSG ZNF530 ST8SIA1 PRR5 ING5 OCM2 CAPZB TMEM160 PARP14 GRAMD2B LSP1 STK36 AKR1C2 YEATS4 POM121C WNT2B CACHD1 SLC8B1 FASTKD2 BET1L YIF1B COA5 PARD6A ZDHHC2 TXNDC12 ZNF547 CMSS1 NOXA1 TRPC6 LDAF1 SELENOO ZNF552 TEFM STAT4 MESP1 SAMD9 SRSF8 CCNB2 ATP5MC1 MELTF ARID3B POLE TAB1 SPAAR TMEM50B CCL28 ABCG8 ASAH2B HES4 ADCY7 SLCO4C1 PCDHGC3 ADTRP NTN4 PHC1 WDR19 RAC1 ZFP62 CRLF1 CD24 SH3BGRL ZNF469 NUDT7 TFAP2E KCNQ4 UQCRQ ZNF518B LRIT3 CA2 SMIM8 TMEM120A ENOX2 SNAPIN HARS1 PRRG1 NUP42 ZNF461 GAS2L3 HELB GGT1 SLC12A1 TRIM5 ARHGAP19 CFAP54 ANKRD37 PARP10 PTGES3L ALG10B NSL1 SHD C6orf47 C1orf162 STX10 PRELID2 HFM1 CUBN CCDC62 HCN3 CCDC24 PKD2L1 CHRNA4 MKX ZNF771 CCDC171 WDR73 PRLHR PABIR2 BAALC SNCA FAM185A MOB3A GSS LURAP1L CCDC184 INO80E ATP10D IL36R TMEM128 CDC42SE1 NOX4 ANKRD16 CCDC172 ABHD16A MIX23 ARHGAP18 ZNF639 FHAD1 B9D1 MSTO1 ELOVL7 RILP KNSTRN ZNF543 WDR72 KXD1 MST1 PGD CASP7 DLX6 DMKN MRPS30 GRAMD1C DSE ZNF655 INSIG1 PRKRIP1 ZSWIM7 NAT14 HPS1 SEC14L4 SHISA7 SLC9A2 ADAMTS9 CLDN4 EXO1 CFAP161 COX15 ZNF786 UPB1 MMP15 PPCS SF3A2 TCP11L2 SLC15A2 CEND1 FSTL3 ETFDH PARP16 PLCH2 POLE4 SERP1 GGCT HDHD2 HUNK ARMC5 ANKRD30B MX2 UBXN11 IKBKE HOOK2 TRIM35 CHRD ENTPD6 PLPPR3 TCTN2 PAWR ZDHHC4 CLDN34 TRIM69 PAIP2 PCDH11X PRDX1 CCDC154 LSM8 POLR2J RPL39 ZNF711 ZDHHC18 ACAT2 BCAR3 PILRA ZSCAN16 ERCC8 ASAP3 ATF7 PIK3CG PLG SEC22B TBX15 IFI16 SLC27A3 ARHGEF28 MEOX2 SCNN1G CCDC116 DNAH10 BUB3 GSDME SLC38A11 SDF4 TMEM80 ADAM20 HDAC1 RPL19 GULP1 RSKR SLC26A8 TSPAN14 SLC5A12 CASQ1 PCDHA6 SHC4 OR2M7 RAB40B MIS18BP1 SMTN CYP1A1 CYP3A5 ART3 ALS2CL RHPN1 ITPRID2 SLIRP SPATC1L WDR97 VPS37B PDGFRB NPM2 TDRD9 ERAP1 CREB3L1 ACADVL KLHL42 GRIN2D TMEM116 TRIM54 RNF181 PKD1L1 GLCCI1 TRMT13 CALCRL GOLGA7B ARL17A SYF2 JRK ZBTB41 TMEM267 CFL2 CLUL1 EFHD2 NLRP3 TAOK3 GRINA ZNF737 PTK7 NUDT2 MOSMO PFKFB2 LPL SAT2 CENPP DNAJC12 PLAGL1 PRMT8 FAM193B VMA12 DGLUCY MSH2 LMLN PRPF31 ORMDL3 PRRX1 TPCN1 NRSN2 AHSA1 MYBPC1 RPE HSD17B14 ERBB2 CEP152 SGCZ MED6 TUBA1B TATDN2 EEF1AKMT3 SLX4IP WDR31 TSSC4 ASS1 ODF2 NEXN PCDH7 VPS25 CCDC3 ABI3BP GLT8D2 SLC29A3 MAST4 TP53I13 PARP2 ATAD1 CMTR2 BGN PDGFC TRPV1 CENPW TTC9C CLMN KCNJ8 SUPT7L RBM11 POU3F4 ENGASE DDX60L ARHGAP29 ZNF397 PSPH SLC4A5 DCDC2 THUMPD1 SUOX DUS1L RBM47 SLF1 GLYATL1 GATM COL6A1 CCDC80 MTFR1L GPSM2 TMEM43 RNASEL CPED1 PMM1 TBCB AP1S3 CHAF1A CDC14B COL9A3 TM2D3 ANKLE1 TMX3 TRIM58 DSC1 RPS7 NAA60 TLK2 ALB GSDMB MRNIP PHKG1 C15orf61 TIGD6 CHCHD6 GSTK1 WBP2NL BRICD5 HHIPL1 TGM1 GARIN1A ASNS MRPL23 LRRC34 CEP128 SYNGR2 TMEM234 STOX1 HLA-B NOS2 RAVER2 PAQR7 GNPTG VPS8 PRMT3 ZNF260 TDRP GOLIM4 VEPH1 ASIC3 FAS ASIC4 MRPL32 COX19 ITPRID1 MSTN DKK2 SNX33 COX7A2L DRAXIN TRIM47 MCCC2 ZNF680 ITGA1 GPSM1 PRC1 KY GDF10 SLC30A10 GAMT DRC9 PTGR1 ATG12 STARD4 TOGARAM2 DAW1 CIAO1 KRT8 CCDC78 DHX34 TCF25 ZDHHC13 CEP43 DNALI1 CUEDC1 DYNC2I1 SLC2A12 NABP1 PPDPF ABCA9 DDRGK1 INKA2 EPCAM COL28A1 ZGRF1 CARTPT YIPF4 L3HYPDH USP44 ENPEP BDH1 TMEM63A DNAAF1 ACSS1 TTC34 SDR39U1 NDRG1 DNAJC5G AHI1 CDCA7 RRP7A AMDHD2 RNF212 RPL39L GPR55 TDRD5 METTL24 GLB1L3 STOM RBM48 MUC20 BBS12 AAMDC TNXB SORD UBE2I UNC5B LIG4 DNASE1 FEZ2 RAB40A JKAMP KPNA2 CFAP47 RCCD1 MKKS PRSS23 PMVK DYNC2LI1 ARK2C TMC5 FAM162B SBDS ZNF772 IQCN LRRC17 HSPA1L RNF13 GAL3ST1 FNDC5 ENOSF1 QPCTL ZNF528 CLSPN DDX19B SLC22A3 DUSP19 FGF17 GOLGA8Q DNAAF11 KCNJ16 TAF7L PRKD2 PYROXD1 CDC25B MXD3 RPAP2 POLN CIRBP MLH1 SULT1A1 NFKBID TMUB1 ZBTB7B CDH3 CYP2C8 ISG20L2 BEX5 EMC2 SNX22 WDR91 SHF CYP2R1 TBCA KLHL14 WDR75 RMDN2 NANOG DCAKD UBE2L6 COG7 TMEM232 CYB561 DELE1 COL21A1 SCARA3 LMOD3 CAP2 ZNF594 SUCLG2 FAM227A TEKT3 TNFRSF10B TOR1AIP2 STING1 RPS29 PCDHB12 CSPG4 THEM6 MSANTD3 EEF2KMT CARD11 FPGT PTH1R DDX60 HMGB3 TARBP1 DNAJC28 ARHGAP15 ZIC1 FLT1 AQP9 MRPS23 BPHL ACOT8 LRRC37A2 ZDHHC3 SLC5A4 STX2 KDM5D LRRFIP2 LGALS8 NAPRT RAB13 COG1 MOK ULBP2 TMEM131L GPX3 METTL26 TSNAXIP1 RPL18 PTP4A3 UAP1L1 B3GNT4 MYRFL TMEM182 RHCG FAM174A STK31 ST6GALNAC3 HMGB2 POLR2H THOC3 INTS15 CERS5 ZFP36 ACCS LAMTOR4 LMBR1L CCNG2 DHRS4 RNASE1 CAPN2 PTGES2 ADI1 CD83 ZNF280A MYL5 AFMID ZNF667 SRFBP1 DTYMK ZFP69B PCDHB4 LIX1 ALPK1 CTSC VILL FAXDC2 CENPT FHIP2B CRISPLD2 DAPK2 C3orf38 MED19 TRO PCSK7 MSL1 EGF CD74 SLC7A5 DNPH1 ATP1B3 GALR1 ZNF714 ATP6V0A2 LRRC3 WARS1 FSIP1 VPS4A ATIC NDUFS5 SNRNP70 C1QTNF6 TC2N ARHGAP27 PRR7 PCNT PRCP UMPS THAP8 NOAZFP MPG GPR61 PARD6G LMCD1 KLHL35 HRK SSNA1 ARHGAP25 SYNPO2 FAM219B ATP2C2 DOCK2 IGF2BP3 LRP2BP KIF24 PCDH12 MPO VTCN1 MRPL43 LHPP COL7A1 N4BP3 C21orf58 FAM184A OSGEP CMPK2 PISD PRKCQ RASSF2 GAS6 RPL34 RPL21 FASTKD3 OR2AJ1 ADGRA3 ACOT12 LAMC3 NBPF19 CLHC1 MRPL28 B3GALT9 CEBPD POLE3 MSMO1 FGD5 IGSF10 HEMK2 LRRC49 MAPK12 LYSMD4 PLAAT5 MYLK4 RABEPK ELP2 RAB7B SAP30 KICS2 ULK3 CEBPZOS CYP1B1 PDPN FANCL MCM3 URB1 MAP10 INTS1 SFXN2 MET DPM2 CUZD1 KIAA0040 SERPINB6 VAMP7 IL13RA2 SPMIP4 CLIC1 IQCB1 CTSA ARHGEF10L ZNF490 RPS25 PPP1R15B NR1H3 MAEL CEP15 SIRT3 C2CD4C IQUB CCDC93 METTL17 LCP2 MED9 ZMYND19 ZNF48 MMS22L PAQR4 TTC9B PDXK YWHAH ODAD2 S100A6 HAS1 LRRC9 FBXO16 FBXW12 RPL26 CRYGS TTC39A RPS27
